Source: Rummagene, which extracts columns of genes from supplementary tables. Genes are given as human symbols even where the study used another organism, and not in the table's order.

Genes (20): MYO7A, ATM, PARN, GPX4, GLA, IL36RN, DNAH9, KDSR, NPHP1, SLC12A1, POLG, NSD1, CA5A, DGUOK, HBB, SRD5A2, ORC6, GYPA, PIGN, LIPA
Column: 41467_2021_Article_23663.nxml--Gene
Caption: our CNN model to determine which human disease-causing mutations might respond to treatment with BPN-**1**  ClinVar pathogenic mutations predicted to be rescued by BPN-15477 treatment and selected based on top populational allele frequencies in gnomAD (v2.1.1)IL36RNLIPADNAH9CA5AORC6SRD5A2DGUOKHBBPIGNNPHP1KDSRSLC12A1NSD1PARNGLAATMPOLGGPX4GYPAMYO7A

Genes (153): MPC1, LDLR, SCN1A, NPHP1, KIT, CUBN, AGK, CLN3, WDR73, RB1, GNB5, IFT57, TPO, OGT, ORC6, DGUOK, ANTXR2, COL3A1, NR3C2, BMPR2, RAD51C, BRCA1, ATRX, PDCD10, DMD, WDR35, DNAH5, NIPBL, COL4A3, SPG11, CLCN1, PMS2, F13A1, CD3D, TYR, TP53, CNGB3, CA5A, BLTP1, EP300, NF1, PRMT7, GRHPR, RNF216, LMNA, HBB, SLC4A11, NSD1, COL5A2, SLC12A1, DCX, CWC27, GUCY2C, FLT3, CTNS, BBS4, POMGNT1, MCFD2, CTSK, RTTN, TMEM138, APC, GAA, COG6, BRCA2, PARN, MTM1, SPAST, ATM, MYO7A, RAD51B, TMPRSS6, SDCCAG8, FUT8, VPS13B, PTEN, MSH2, CAPN3, GPR143, IL36RN, LAMB3, EBF3, PAFAH1B1, SYNGAP1, PPT1, MMAB, CDH23, GPX4, CSTB, CHD7, OFD1, COL4A5, F10, KRIT1, TRIM37, ABCA4, UROD, OTC, SLC10A7, CFTR, GRN, SPTB, DGKE, PAH, PIGN, G6PC1, SMS, GYPA, BFSP1, CYBB, RHAG, CERKL, ASPM, CDH1, STXBP1, DYNC2LI1, GLA, ALDH3A2, GNPTAB, OTOGL, XPC, FIG4, GCK, ASAH1, ACADSB, DNAH9, MLH1, TJP2, OCA2, MYBPC3, GABRG2, IDH1, FBN1, CTU2, KMT2D, ALMS1, DYNC2H1, KDSR, ARMC9, KIAA0586, POLG, KIF14, SDHD, TGFBR2, CLMP, MAPT, LIPA, SPTA1, ABCC9, VMA21, COL11A1, TRAPPC2, ADAM10
Column: 41467_2021_23663_MOESM3_ESM.xlsx-sad_table_rescue_alleleFreq_4su-EnSemblID
Caption: Dataset 2

Genes (154): WDR73, EP300, RHAG, CLMP, GRHPR, EBF3, RNF216, CWC27, DGKE, ASPM, COL4A5, CUBN, CAPN3, KIAA0586, ORC6, GCK, DYNC2LI1, KIF14, MYBPC3, GABRG2, OTOGL, SMS, FUT8, NSD1, VMA21, TYR, GYPA, TRAPPC2, ATRX, OFD1, COL3A1, POLG, SLC4A11, SLC10A7, GNB5, BBS4, TMPRSS6, DNAH5, CLCN1, LMNA, KRIT1, TRIM37, ASAH1, TP53, COG6, SLC12A1, ALMS1, LAMB3, MSH2, GRN, SDCCAG8, MAPT, KIT, COL11A1, BFSP1, ATM, PDCD10, CHD7, MTM1, MCFD2, MYO7A, SCN1A, XPC, F10, CFTR, LIPA, UROD, DNAH9, GLA, ADAM10, CLN3, SPAST, TPO, COL5A2, F13A1, RAD51B, MPC1, FLT3, TJP2, DCX, SRD5A2, RB1, NF1, OCA2, DYNC2H1, ABCC9, SDHD, MLH1, KMT2D, ACADSB, FIG4, VPS13B, PRMT7, PAH, CDH23, ABCA4, NPHP1, BRCA2, BMPR2, AGK, RTTN, MMAB, IFT57, TGFBR2, POMGNT1, OGT, TMEM138, STXBP1, APC, COL4A3, CSTB, PTEN, OTC, GAA, WDR35, CTNS, PMS2, CTSK, CDH1, FBN1, CA5A, GUCY2C, DGUOK, PARN, IDH1, DMD, NR3C2, GPR143, PAFAH1B1, ANTXR2, SYNGAP1, PIGN, ARMC9, KDSR, GNPTAB, CTU2, GPX4, LDLR, CNGB3, CYBB, SPG11, NIPBL, PPT1, BRCA1, RAD51C, CD3D, HBB, CERKL, SPTB, ALDH3A2, IL36RN, BLTP1, G6PC1, SPTA1
Column: 41467_2021_23663_MOESM3_ESM.xlsx-sad_table_rescue_alleleFreq_4su-GeneSymbol
Caption: Dataset 2

Genes (985): USP3, IL17RA, PPIL3, VPS29, CPSF7, PIKFYVE, CMC1, PHKG2, ING4, TXNDC11, USP8, NUB1, ST6GALNAC6, THBS3, FBXL3, PARL, ZMYM1, SLC9B2, TFPI, TRIP12, SH3D19, REPS1, RPUSD1, MMP19, RNGTT, PUM2, PNPLA8, TEP1, TIMM17B, MARCHF7, TIMM21, RBCK1, VEZT, CIRBP, SGSM2, CNOT10, IRAK4, R3HDM1, CLASP1, CHKB, NEK1, ODF2L, MTMR6, ACAP3, NRG1, GAB1, PCID2, LRRC32, ABCA6, SLAIN2, CASP3, GALNS, ERLEC1, ENOSF1, XIAP, KIAA0753, ZNF426, ZSCAN32, ABCA1, NBN, ZNF260, ASPH, PLAGL1, FAM111A, AKIP1, ATG16L1, PPP6R2, INF2, ZFAND1, C9orf85, TMEM175, ANTKMT, CLCN6, ALDH3B1, RSU1, MBD1, STAG2, GRIPAP1, WHR1, TBC1D17, C1RL, AK4, NLRX1, SLC38A2, EVC, SNRPG, ARHGEF10, DHRSX, MED23, PEX5, MYLK, TGIF1, U2AF1, AMBRA1, CAPRIN2, ABI2, FLNB, C3orf18, EHBP1, DPM1, ADAMTSL4, MADD, PARP11, AUP1, LMAN2L, GPBP1, BRD8, SLC25A17, VIPAS39, PPP1R12A, AVL9, TFDP1, ST7, PDLIM2, ADGRL2, NUMB, SLC5A6, PPP4C, TRPM4, NEXN, GLRB, ZNF140, SYNE1, DNAJC24, TCF20, DMWD, HERC3, SNAPC5, MEIS1, PPFIBP1, COP1, CPNE1, DYNC2H1, ELK1, CAMK2G, MGLL, NSD2, PTPN13, ABHD16A, METTL26, ZDHHC7, FN1, BCAR1, YWHAB, CSDE1, SPEN, CLK1, CPLANE1, CCDC25, ATG10, TRIM16, INO80E, TBC1D5, METTL25B, BIN1, SCMH1, ANKRD10, PLD3, CSNK1A1, MAN2C1, ASAP2, ABRAXAS1, SLC35D2, SPIDR, SECISBP2L, PCNX2, RPS6KB2, UPP1, ACSL3, CDC16, MTIF2, MKNK2, LAS1L, HUWE1, OS9, PTPRA, ERMAP, RNF34, AP1G1, QTRT2, ATG12, STRADA, STARD5, NSMCE2, MAGOHB, RHOT1, PTPN23, ATP5F1C, IFT88, WBP1, BBX, PCNX4, DNM1L, TPRA1, ABI1, RNASE4, SLC4A7, PI4KB, BBS5, SETD2, DOCK7, RPS24, PTPN4, HAUS7, EVI5L, USP33, VCF1, DPY19L4, SENP1, BCL2L2, DOCK5, ZNF384, GOLGB1, BTF3L4, MYBL1, ZNF207, FRS2, APBB2, LSM1, FAM13B, NIPA2, TAF2, PIK3C2A, LTBP3, GNAS, KCTD20, SIKE1, MLH1, RUNX1, NSFL1C, HDAC7, IL6, STK16, ACSL4, PLSCR4, ACCS, PRELID3A, TSLIG1, KIAA1586, OFD1, IGF2BP2, MAPK9, ECHDC2, MAZ, CCDC186, LDB2, TFB2M, STK38L, ARMC10, NSUN4, ZNF512, FGFR1, ITGB1BP1, ELOVL1, CACNA1C, HCFC1R1, STARD3NL, ZFAT, PIGG, DCAF8, PDZD11, ROBO1, AKAP11, EFEMP1, SPTAN1, HMGXB4, CDC42BPA, FHOD3, OCRL, RHOBTB1, CAMSAP1, SPPL2A, FHIP2B, BIRC6, RILPL2, ATP5MK, MAPKAP1, TBC1D25, EVA1A, ORMDL1, SBF1, PIGQ, RTEL1, SGSM3, LRCH3, NPEPPS, ME3, PFDN6, CD55, SENP6, PRDM5, GUSB, UACA, ADAM15, EIF4G2, SLC38A9, CAST, ACAA1, LAMTOR3, ARHGAP12, MBD5, SULF1, RPAIN, PAM, TMEM11, GABRE, TSR1, TP53INP1, SEC13, SMURF2, CD46, C2orf76, YIPF1, CTDSPL, SLC25A32, MPDZ, SLC15A4, LONRF1, GFPT2, NKAPD1, GABPB2, DMKN, STARD3, SUGT1, RWDD2B, KAT6A, ODF2, CREBBP, PLBD2, SMARCD1, IPO8, CSAD, POLR3GL, PIN1, ZNF419, HNRNPK, CAMK2D, ENC1, RAPH1, SLC35A1, ZMYM5, RCC1, FNBP1, LTBP4, TAMM41, CARF, KDM5A, BLTP2, DNAAF2, EIF4A2, CEP290, NUP62, COPS8, TMEM230, FLAD1, EHBP1L1, OSBPL8, LOXL3, TP53BP2, FOXRED2, MRPL55, ACBD5, EDC3, TSEN15, RWDD4, COQ6, NUTF2, ZNF655, PEX11A, R3HDM4, DCAF17, TENM2, ANKRD36, STAT6, TASOR2, ZNF3, MLLT10, TBX15, TULP3, ABCD4, TMEM161B, TRIM65, TMCO4, DCAF10, USP25, C2CD5, TOR1AIP2, STOML1, DGKA, CCNL1, PARD3, VCAN, BTBD19, ZNF346, SLC38A6, TRIM37, MFSD12, ZNF160, PRKAG1, STXBP5, ZC3H11A, ADARB1, SFXN4, RBM41, HNRNPA2B1, SLC7A6, MXRA7, IST1, FAM204A, DIMT1, EHMT2, ANK2, TPD52L2, TBC1D32, DPH3, AMOTL1, MTCH2, TRMU, RAD51D, AFMID, METTL14, AP2M1, RIPK2, PARP6, HMCN1, TARBP2, KIFC3, ABCB6, MLST8, USP24, CYB561D2, PREB, ISOC2, COPS7A, SLC35A3, TCF7L2, URGCP, AMDHD2, MYNN, BROX, PRUNE1, CDCA7L, DUSP11, LRP12, UBQLN1, RBBP9, PPP1R21, LZTFL1, STK40, FAM114A1, LRRC28, U2AF1L4, PFDN5, GTF3A, CCDC90B, ACBD4, KLHL12, PRRX1, ZZZ3, ZNF529, METTL21A, NAXD, SDCCAG8, ATPAF1, COL12A1, RUFY2, SUCO, RRBP1, ATXN1, HNRNPD, PTPRS, SPATA7, KYAT3, FXR2, PDE4DIP, AKR1A1, RLIG1, LPIN1, VEGFA, PACRGL, OARD1, MEGF6, UCHL5, FOSL1, BMP2K, EDRF1, EEF1AKMT2, TBCEL, LBR, MAP7D1, MBOAT2, AMMECR1L, MARK3, ECPAS, MTMR2, ARHGEF12, DMD, ATG9A, AAAS, PIGN, KITLG, NPR2, PLA2G12A, CDK16, ACLY, TMEM234, ABCC3, SYNJ2BP, TXNL4A, EIF4E2, TANGO2, PRPF39, KATNBL1, ADK, NUP43, EDEM2, RNF14, NUP42, SLC25A36, NUP98, PLA2R1, FNBP4, SMAD5, ABHD14A-ACY1, UFD1, SUOX, PDPR, HIPK3, CD44, NCOR2, HDAC10, TM7SF3, TMEM39B, ARID4B, TRAPPC12, MTSS2, NCK2, ERBIN, DCUN1D5, SEPTIN7, EPS15L1, GLT8D1, RBIS, TAF1, DUS2, EEF1AKMT1, PIGP, CTSB, KIAA0232, FYN, KANSL3, ASXL1, CRYZ, TMEM120A, ZNF217, EPB41L1, SPATA20, ATG4B, LYPLAL1, FIP1L1, PCBP2, MCCC2, PPP3CB, SEC31A, CDC14B, PHLPP2, RGL2, RABEPK, FBXW11, DNAJC2, BEND6, TGFBR2, AMIGO2, ETHE1, GUF1, BAZ1A, RPP38, KRABD5, DNAJC19, EMC4, GOLT1B, STARD4, RWDD1, REV3L, HECTD3, INPP1, SLMAP, DMTF1, ABI3BP, NAE1, NT5C2, CCNDBP1, GLIS3, ARID5A, STXBP3, PEX1, GLMP, MYO18A, ARB2A, ALDH4A1, TIA1, FDPS, NPRL3, ZNF532, RNFT1, ELMOD3, PPIP5K2, GEMIN8, NTPCR, R3HCC1L, KIF3A, AAMDC, PSME4, MGST2, TBPL1, MRPL33, ZC2HC1A, PIGT, UPF3A, CCNYL1, PTPRG, NABP1, ZNF516, NEO1, DCAF11, YME1L1, CCDC126, MAPK12, MICU3, XPNPEP3, SLC39A9, ACAD10, STX3, PPP2R3C, STAG1, DPH7, IP6K2, HSD17B4, ANAPC11, SLC22A17, PPP6R3, MYCBP2, TPD52L1, APOL1, CLASP2, TRMO, BCOR, ADAM33, TAFAZZIN, SLC30A6, OPN3, CYLD, FRYL, PDGFC, RESF1, PPM1M, RETREG3, ARSJ, LTBP1, L3HYPDH, CKLF, THAP6, SNX21, BAG6, ATG7, CARD8, COX20, SLTM, TJAP1, DUSP22, TLK2, ZFX, ZBTB38, PILRB, MAP4K4, BANP, NF2, LACC1, BAX, AUTS2, RHBDD2, CPEB2, SUPT20H, KTN1, TRPC1, ATG13, AOX1, ALKBH3, DGUOK, HDAC9, ZMYM4, PRR16, LMO7, TJP1, SNRPA1, CAPN10, CEP295, FBXL12, ASCC2, WARS1, AMPD2, TMX3, MLF1, RIF1, YEATS2, DGLUCY, PTPN21, TIAL1, CAMTA1, RBM4, METAP1, LGALS8, RAD1, ANKRD17, MYEF2, PFKM, P4HA2, CFAP300, SPDL1, TUBG2, DDB2, RCOR3, SIPA1L1, NFE2L1, PRPF40B, TRA2A, STX16, ADGRD1, SNED1, RALGPS2, PXDN, SETD5, TMEM119, UBP1, FHL2, DRAM2, OGA, PHC3, ANKRD11, MORF4L2, TMOD2, BLOC1S6, SMARCA1, FUT8, ARHGEF25, PCM1, RNF170, PEAK1, EMSY, TSPAN5, RTN2, RGL1, GRB10, TFDP2, MXI1, DLG1, SETX, BOK, RGN, MED13, CUTC, MSRB3, UNC5B, ZEB1, ERMARD, NADK2, VPS26C, ARSK, EBPL, CDK5RAP2, BBS4, BAZ2A, SUGP2, IL17RC, TBCK, GOLGA4, GAS7, NUBP2, MAP2K5, IQCB1, ZNF266, ZNF280D, LETMD1, LENG8, ZCCHC8, PKIG, CEP43, WDR27, FAP, THTPA, SNX14, MINK1, ZNF585B, RAB11FIP2, TRIP10, RNF214, FOXN3, NIN, SLFN11, YY1AP1, ZMIZ1, TOM1, SEC31B, PDP1, PINX1, CCDC136, HNRNPDL, HACL1, CCNT1, ALKBH1, ACOX1, INTS9, TEAD2, EP400, ARHGEF10L, UBE2A, RO60, MYO1B, GPATCH8, ZNF248, CTIF, AHI1, HPS1, FBXO25, CEP164, RFC2, SNRNP70, ZNF37A, CCNL2, PPP1R18, ACTN1, RBM5, NEDD1, DENND10, BPTF, ZDHHC16, YTHDF2, MPI, PATL1, SERAC1, SMPDL3A, MACF1, CALU, RBM10, PPP3CC, RPP14, KLC1, ZDHHC20, RNF146, ANXA2, MAP3K3, TET2, GGCT, BTBD3, EIF4H, MTRR, PTAR1, SLIT2, ARIH2, MRNIP, DIS3, FLNA, ACOT9, SMC5, SLC37A3, PRMT2, GLS, FNIP2, COL6A3, EPB41L2, INTS13, RPL7L1, MPPE1, MAPK11, WDFY2, TRIO, ATP2C1, VPS13D, TCERG1, VDR, SMG7, LTA4H, DNMT1, MYO5A, B3GALNT1, CHEK2, AKAP13, COL16A1, SEZ6L2, ASL, CAPN7, MRI1, PRR4, ZFAND5, DMAC2, TBC1D14, PODNL1, UBN2, NLRC5, SUN2, SCRN3, DTNBP1, LYRM7, NEMP1, ATXN3, THADA, SRSF2, PFDN1, PUF60, HSCB, ACY1, DAB2, WNK1, GBP3, HSF2, GIT2, TUT7, RILP, PHLDB1, PPRC1, RALY, MED15, ANO6, SEMA4F, ABCA9, MECR, CRAT, UBE2D1, MKS1, TOR3A, ACIN1, APP, DCTD, GK, MPV17, SHMT2, ADA, CYP20A1, CPT1C, ABCA2, OPTN, TMEM18, CHD3, MBNL1, ZNF638, ZNF75A, SHLD2, TMEM260, KDM4C, PREPL, TMEM62, ELN, FGF5, CRLS1, THOC2, COPB2, USP53, PLPP1, WASHC2C, DBT, MTMR3, AFTPH, TMEM126B, MOSPD1, NTMT1, RAF1, GPR180, RNF8, CENPX, STRN3, PIGF, TMUB2, DNAJC14, FAM149B1, PCYT2, RBM27, MFF, IL15RA, TRPT1, UBA7, LUC7L, STYXL1, PVR, VAMP7, TREX2
Column: 41467_2021_23663_MOESM2_ESM.xlsx-psiChange_15477onWT_exp_dse01_4-EnSemblID
Caption: Dataset 1

Genes (994): PCNX2, AAMDC, RNF146, HDAC10, TBX15, DENND10, IPO8, TRMO, TMEM230, FBXL12, RAD51D, TMOD2, PPIL3, RAB11FIP2, LTBP1, AHI1, TSEN15, ABCB6, ADARB1, SPTAN1, VCAN, HUWE1, DGLUCY, ABHD16A, FAP, VAMP7, SUGT1, REPS1, HSF2, NT5C2, NAE1, GLS, NUB1, PTPRS, RPUSD1, MAPK9, SUPT20H, BCAR1, NEXN, COX20, DNAJC2, PPIP5K2, DNAJC19, TAF1, HNRNPDL, MFF, NEK1, MAP4K4, AMDHD2, CCDC126, PREB, TUT7, PHLDB1, SLMAP, LTBP4, UFD1, CDK16, FIP1L1, RNF214, LDB2, TMEM62, EDEM2, ACBD5, TARBP2, CCDC25, LENG8, SIKE1, CCNYL1, UBA7, BAZ2A, TMEM39B, LRCH3, AFTPH, THOC2, PRPF39, SENP6, SUOX, STX16, WDR27, TRIM16, NEO1, RPP38, MLLT10, DCP1A, ASPH, GLMP, NUMB, STARD5, TMEM11, MINK1, CPSF7, PARP6, MYEF2, MGST2, BLTP2, PFDN6, RPS6KB2, PIN1, GBP3, TCERG1, QTRT2, BTF3L4, ZZZ3, SMPDL3A, CUTC, NPRL3, ZFAT, RTEL1, RNASE4, NUP42, COL12A1, ATXN1, CAMSAP1, AAAS, FHOD3, SERAC1, KAT6A, FDPS, ATG12, ZNF655, ADGRL2, NSD2, GLT8D1, MPI, ZMYM1, IFT88, ATG9A, GPR180, HNRNPD, ANTKMT, PTPRA, ASCC2, SLC25A32, ODF2L, SLC38A9, DCAF17, RFC2, SEMA4F, VIPAS39, CTDSPL, ENC1, NKAPD1, DUS2, SYNJ2BP, ZMYM5, INPP1, CEP43, MPPE1, RAF1, IP6K2, MLST8, MXI1, USP25, PPP6R2, STK40, ECPAS, RBIS, VDR, TMUB2, ZNF346, TSLIG1, STK16, LRRC28, NABP1, TMX3, SMARCA1, RAD1, CEP290, FBXW11, PXDN, HNRNPA2B1, LONRF1, VCF1, C9orf85, EBPL, TBCK, ISOC2, ATG13, ZDHHC20, ACOT9, PRELID3A, NEDD1, TLK2, ERBIN, RPL7L1, FNBP1, IL17RC, HSD17B4, MTMR3, PIGQ, R3HCC1L, SNED1, ACY1, RESF1, PCNX4, ACSL3, UPF3A, NPEPPS, RLIG1, HERC3, ADA, THBS3, ENOSF1, METTL25B, LTA4H, SLC15A4, KIAA1586, PRR4, CPLANE1, SLC39A9, CALU, PIGG, ABI1, ZNF217, ZNF585B, COP1, ATG10, AMPD2, GEMIN8, ZNF75A, SYNE1, YEATS2, DNAJC14, CCNDBP1, DMKN, RPP14, CCNL1, ATG16L1, MARK3, MRI1, CEP295, PTPN4, UCHL5, CSNK1A1, FNIP2, STARD3, ABRAXAS1, COQ6, SHMT2, TRPT1, SYNRG, PARD3, COL16A1, ZNF516, PIGF, INTS9, CYB561D2, MRNIP, WASHC2C, RBM41, SLC9B2, IL17RA, ELN, ATG7, C3orf18, ZNF3, RWDD1, ABCA2, PTPN23, PLA2R1, PHKG2, ABCC3, R3HDM4, CLK1, FAM149B1, PPP1R18, CAST, TRAPPC12, MFSD12, HDAC7, ZNF638, SPEN, FAM13B, ELMOD3, IQCB1, SUCO, RBM5, MEIS1, ZBTB38, ERLEC1, CD46, SDCCAG8, REV3L, MYO18A, IL6, SMARCD1, PPP3CB, ZC3H11A, THAP6, GLRB, PEX5, GTF3A, COL6A3, SLC7A6, TMCO4, LSM1, CCDC186, CPEB2, RNF8, TOM1, PIGN, PLAGL1, TEP1, SPATA7, CAMTA1, BAZ1A, SLC37A3, ST6GALNAC6, ARID5A, IL15RA, CDC14B, TFPI, ACAP3, SNRNP70, AUP1, PFDN1, BOK, PCYT2, TBCE, MED15, HNRNPK, CDC42BPA, GUSB, NRG1, PUM2, SLC35A3, ATXN3, BBS5, LETMD1, TUBG2, CTSB, UBQLN1, DRAM2, BBX, CRLS1, USP8, UPP1, DMTF1, PLA2G12A, MAP3K3, TSTD3P, TIA1, APBB2, ALKBH3, HAUS7, PRUNE1, RUNX1, CARD8, PHC3, VPS13D, OCRL, ZCCHC8, SLTM, CNOT10, CSDE1, STOML1, GTF2I, TBC1D5, FHIP2B, TOR1AIP2, PLD3, CAPN10, ABI3BP, LRRC32, NF2, NSFL1C, MBD1, MCCC2, EHMT2, MADD, PEAK1, SNRPA1, FAM204A, DNM1L, DNAAF2, SPIDR, PPP1R12A, VEZT, KLC1, ERMAP, KRABD5, PPP2R3C, ERMARD, EVC, HMGXB4, PRRX1, LAS1L, ZNF384, MLH1, GABPB2, THADA, DBT, ASXL1, BROX, GABRE, ECHDC2, PHLPP2, NEMP1, DOCK5, RHBDD2, DGKA, BTBD3, TRIP10, PTPRG, PI4KB, CEP164, PINX1, SLC38A6, ARHGEF10, NIN, FBXL3, BPTF, CAPN7, COPS8, STAT6, SUN2, COPS7A, C2orf76, EHBP1L1, CIRBP, NUBP2, DUSP22, LZTFL1, MAP7D1, TGIF1, DCAF11, UNC5B, POLR3GL, UBE2D1, ALDH3B1, NUP43, SLAIN2, SNAPC5, EP400, ANKRD10, ZNF512, TRIO, MBOAT2, RWDD2B, LACC1, AMBRA1, DMAC2, ZMYM4, PIK3C2A, EMSY, ZDHHC7, RHOBTB1, PRKAG1, AKIP1, CLCN6, ACOX1, RO60, SMG7, PPP4R3B, STRN3, CD44, ZNF266, SLFN11, AKAP13, DGUOK, METTL14, CLASP2, ANKRD36, SUGP2, ARHGEF10L, ITGB1BP1, GFPT2, DNAJC24, ZMIZ1, YY1AP1, RTN2, ACAA1, LYPLAL1, TRMU, METAP1, LGALS8, RAPH1, MTMR6, ARB2A, STAG1, ARMC10, ZNF280D, EPS15L1, GPATCH8, NCK2, TMEM120A, LMO7, RHOT1, PTPN21, FBXO25, ABCA9, CHKB, LMAN2L, TET2, PTPN13, C1RL, CAMK2D, CLASP1, RWDD4, YME1L1, TFDP2, TBCEL, SLC35D2, DUSP11, KIAA0753, CARF, NIPA2, NBN, PPRC1, ADK, STARD4, DTNBP1, ME3, ARSK, KDM5A, U2AF1, STXBP5, BMP2K, OS9, SPDL1, CCNL2, PIGP, MMP19, CD55, BCOR, CCDC136, SEC31B, ZNF248, MTIF2, TSPAN5, DCAF8, MED23, EDC3, NAXD, PDE4DIP, SIPA1L1, BAG6, LOXL3, PDGFC, PRDM5, MBD5, SLC4A7, PDLIM2, USP3, TP53INP1, TMEM126B, ASAP2, AKAP11, GAB1, U2AF1L4, METTL21A, PCM1, METTL26, MICU3, ACACA, AVL9, HACL1, ACIN1, RCC1, AP2M1, INF2, PLPP1, ATG4B, CSAD, MXRA7, DCTD, PPFIBP1, FXR2, MBNL1, SHLD2, APP, HIPK3, AK4, KIF3A, RILP, CCDC90B, MAPK12, FHL2, FGF5, MYO1B, DPH7, EVA1A, SLC5A6, MTMR2, FUT8, FRYL, RNF34, LBR, MECR, SNRPG, TIMM17B, AOX1, ZNF140, AUTS2, FOXRED2, BIRC6, ING4, DMD, FOSL1, CYLD, MSRB3, AP1G1, PLBD2, EPB41L1, MYNN, MYCBP2, DMWD, DIS3, NSUN4, TBC1D14, CAMK2G, GRB10, MAZ, PRR16, TASOR2, EEF1AKMT2, BLOC1S6, EIF4G2, MPDZ, RSU1, LUC7L, HPS1, DYNC2H1, NTPCR, NSMCE2, TAF2, MPV17, TPD52L1, DCAF10, SH3D19, KANSL3, ANKRD11, ARHGEF12, ZFAND5, TRIM37, VEGFA, TRPM4, OGA, ASL, TBC1D25, ALKBH1, ACLY, STX3, MYLK, KIFC3, GNAS, ATP5MK, B3GALNT1, SETX, PVR, ZNF37A, UBE2A, PATL1, EFEMP1, KATNBL1, KCTD20, EEF1AKMT1, PSME4, MLLT6, YIPF1, PPP4C, PDP1, CPNE1, SETD2, ROBO1, BAX, TBPL1, TFB2M, SMURF2, BCL2L2, PREPL, FLNA, USP24, RABEPK, MOSPD1, FLAD1, SLIT2, ADAM15, YWHAB, SLC35A1, MYO5A, RBBP9, TP53BP2, CYP20A1, OARD1, ZEB1, NUTF2, PRRC2B, SBF1, NADK2, RALGPS2, TREX2, PTAR1, HSCB, PODNL1, CWC25, MACF1, PRMT2, TMEM18, SLC30A6, OSBPL8, KIAA0232, LRP12, ACSL4, ABHD14A-ACY1, TRIP12, TM7SF3, SRSF2, TCF7L2, FGFR1, RNGTT, ACAD10, STK38L, UBN2, TAMM41, TMEM161B, AMMECR1L, ACBD4, WBP1, PACRGL, PARL, WDFY2, BANP, FAM114A1, HDAC9, RGL1, ABCA1, RILPL2, ATP5F1C, TMEM119, MRPL33, TOR3A, MAN2C1, SGSM2, CHD3, CACNA1C, TPD52L2, BBS4, THTPA, TIAL1, TRIM65, CMC1, APOL1, ZNF160, PFDN5, KTN1, TCF20, L3HYPDH, ZC2HC1A, ANK2, MORF4L2, USP53, URGCP, TMEM175, SLC25A17, ARIH2, SFXN4, SENP1, PUF60, MRPL55, UACA, RPAIN, RBM10, INTS13, GIT2, CRAT, GPBP1, ANAPC11, VPS29, WHR1, MKS1, ORMDL1, STAG2, CFAP300, ZFX, INO80E, IRAK4, GOLGA4, KDM4C, NCOR2, RRBP1, MTSS2, FLNB, VPS26C, MTRR, NTMT1, NPR2, STARD3NL, DPH3, TMEM234, TAS2R14, EIF4E2, YTHDF2, CASP3, EMC4, SCRN3, ELK1, CHEK2, SPPL2A, WNK1, COPB2, DIMT1, SGSM3, GGCT, TBC1D32, GAS7, DPM1, TULP3, ZNF426, TXNDC11, TJAP1, FNBP4, TGFBR2, DNMT1, CAPRIN2, ARID4B, ABI2, GRIPAP1, AMIGO2, RPS24, ZNF532, ACTN1, PFKM, EPB41L2, ALDH4A1, EIF4A2, SULF1, ARSJ, MAPK11, ANO6, MYBL1, RETREG3, DOCK7, GOLT1B, FOXN3, TEAD2, RGN, RUFY2, EDRF1, PCID2, KLHL12, STXBP3, SPATA20, BRD8, FAM111A, CREBBP, ARHGAP12, RALY, SLC25A36, ZNF529, NLRX1, SMAD5, HECTD3, LAMTOR3, PPP6R3, ATP2C1, TANGO2, PKIG, PILRB, CKLF, EIF4H, BTBD19, LYRM7, RIPK2, RNF14, MGLL, ADGRD1, ODF2, TBC1D17, ADAMTSL4, RGL2, LTBP3, MLF1, TXNL4A, MYO19, AKR1A1, PLSCR4, NFE2L1, ETHE1, RNF170, R3HDM1, NLRC5, CDC16, SEC31A, SNX14, KITLG, SLC38A2, MKNK2, TMEM260, SETD5, PDZD11, LPIN1, ELOVL1, C2CD5, MTCH2, IGF2BP2, PIGT, NUP98, PPP3CC, DAB2, MED13, IST1, ARHGEF25, XPNPEP3, PIKFYVE, ST7, OPTN, DHRSX, ZDHHC16, ADAM33, DDB2, OFD1, ZNF260, GALNS, ABCA6, TIMM21, ZSCAN32, SCMH1, EVI5L, PARP11, WARS1, EHBP1, ANXA2, PEX1, CDK5RAP2, CPT1C, RIF1, CDCA7L, AFMID, AMOTL1, GOLGB1, MAP2K5, PPM1M, TFDP1, CCNT1, DLG1, USP33, RBM27, GLIS3, ANKRD17, CTIF, ZNF207, PPP1R21, UBP1, DCUN1D5, RBCK1, SEZ6L2, TJP1, GK, PRPF40B, XIAP, SLC22A17, TRA2A, ACCS, SECISBP2L, KYAT3, FYN, RBM4, ABCD4, ZNF419, ARHGAP23, TENM2, RNFT1, SEC13, GUF1, NUP62, CRYZ, STRADA, STYXL1, MEGF6, ZFAND1, FRS2, HMCN1, BEND6, PEX11A, MAGOHB, PCBP2, FN1, OPN3, HCFC1R1, P4HA2, TPRA1, RCOR3, BIN1, PAM, PNPLA8, ATPAF1, TSR1, DPY19L4, SNX21, TRPC1, MAPKAP1, SMC5, PDPR
Column: 41467_2021_23663_MOESM2_ESM.xlsx-psiChange_15477onWT_exp_dse01_4-GeneSymbol
Caption: Dataset 1

Paper: PMC8185002
